Gene lists read by software from the paper's tables and supplementary files (Rummagene). Names were converted to human gene symbols, whatever the organism studied; row order is not kept.

Genes (7): MT-ATP8, MT-CO1, BCR, MT-CO2, MT-CYB, MT-CO3, MT-ATP6
Column: ebo-2010-057.nxml--Datasets
Caption: those described for the complete matrix analysis, except for the evolutionary model (listed in **Table 1**)  Statistical description of individual datasets (the twelve genes on the mitochondrial H-strand) and of concatenated datasets (AL). L (bp): length of the gene in base pairs. No cst: number of constant sites in the alignment. No info: number of informative sites in the alignment. AIC: Model selected according to AIC criterion in Modeltest, which always included parameters G (a gamma distribution of substitution rates) and I (a proportion of invariable sites). χ2 (1, 2): chi square test for homogeneity of base frequencies across species on datasets with third codon position removed (P = 1.0 in every case). χ2 (1, 2, 3): chi square test on datasets with codon positions 1, 2 and 3 includedATP6ATP8COX1COX2COX3CYTBNAD1NAD2NAD3NAD4NAD4 LNAD5ALL

Paper: PMC2880846
